Paper: PMC7907448
Gene lists read by software from the paper's tables and supplementary files (Rummagene). Names were converted to human gene symbols, whatever the organism studied; row order is not kept.

Column: Data_Sheet_1.docx-0-PCG
Caption: these components over time as performed in our previous study (Rockne et al., 2020; **Supplementary Figure 1**)  Click here for additional data file
Genes (49): ABCG2, ACKR3, ACP5, ALPL, APLN, APOL3, ASS1, ATG9B, CD34, CLDN5, CNR1, CRACR2B, CXCR4, CYP1A1, CYP1B1, DHH, DKK2, FCN3, FGFR3, HAGHL, HEG1, HOXD1, HR, ITGB4, KAZALD1, KLF2, KLF4, LCNL1, LIMS2, MMP10, NHERF2, NPR1, PCDH12, PCDH19, PI16, PTGDS, PTGIS, RAMP2, SIGIRR, SLCO2A1, SOX18, ST8SIA6, SULF1, TGM2, THBD, TNFSF10, TSPAN18, VIPR1, ZNF467

Column: Data_Sheet_1.docx-1-Gene
Caption: these components over time as performed in our previous study (Rockne et al., 2020; **Supplementary Figure 1**)  Click here for additional data file
Genes (222): AARS1, ABCA9, ABITRAM, ADAM12, ADAMTS4, ADAMTS7, ADM2, ADTRP, AFF3, AJUBA, ALDH1A1, ALDH1L2, ANKRD1, ANKRD18B, ANO8, ARSA, ASAP1, ATF3, ATF4, AXL, BIRC3, BNC1, CCBE1, CCDC122, CCDC190, CCDC73, CCL14, CCL20, CCN2, CCNA1, CD274, CD44, CDC42EP1, CDC42EP5, CDYL, CEBPB, CECR2, CHAC1, CHST7, CITED2, CLDN1, CLDN5, CLIP4, COPE, CREB5, CXCL1, CXCL11, CXCL2, CXCL3, CXCL5, CYP1A1, CYP26B1, DCBLD2, DDIT3, DDIT4, DDIT4L, DIPK1B, DNAJB4, DNAJC1, E2F7, EBNA1BP2, EDN1, EEIG1, EIF5, ELFN2, ERRFI1, ESM1, F2RL3, FAM124B, FAM89B, FERMT1, FGF2, FILIP1L, FLOT1, G0S2, GADD45B, GARS1, GDPD5, GEM, GLIPR1, GPR137, GPR4, GSTO2, H2BC8, HERPUD1, HK2, HTRA1, HYAL2, IARS1, ID3, IFRD1, IGF2BP2, IL1A, IL20RB, IL6, IL7R, IRS1, ITGA11, KCTD12, KCTD16, KIF1A, KLF11, LACC1, LAMB3, LAMP3, LIMD2, LMO2, LTBP3, LUM, LURAP1L, LYAR, MAN2C1, MAP1LC3B, MAP7D3, MARS1, MC5R, MCRIP1, MEGF6, MGAT1, MIMS1, MMP11, MSC, MSMP, MT1E, MTHFD1L, MTHFD2, MXD1, MYORG, N4BP2, NAGLU, NAV3, NBEAL2, NCR3LG1, NEXN, NFIL3, NIBAN1, NICOL1, NMT2, NOTCH2, NR3C1, NR3C2, NRXN3, P3H2, PAPPA2, PCDH10, PCK2, PDCD1LG2, PDGFA, PDGFC, PGGHG, PIANP, PIM3, PLOD2, PPM1K, PSAT1, PSPH, RAB3IL1, RASGRF2, RELT, RND3, RPF2, RRAD, RUNX1, SAMD4A, SARS1, SELENOW, SEMA3C, SEMA4C, SERPINE1, SERPINE2, SGK1, SH3TC1, SLC1A5, SLC38A1, SLC40A1, SLC6A9, SLC7A11, SLC7A5, SLC8A1, SLFN5, SLIT2, SMAD6, SNAPC1, SPATA21, SPNS2, SPPL2B, SPRY2, SPX, SQSTM1, STC2, SUOX, SYNE1, TAC1, TAOK3, TARS1, TCIRG1, TENM3, TENM4, TFEC, TM6SF1, TMEM158, TMEM179B, TMSB4X, TNFAIP3, TNFSF18, TP53I11, TRAF1, TRIB1, TRIB3, TRIM56, TSPAN13, TSPO, TXNDC5, TXNRD1, ULBP1, VEGFA, VIPR1, VPS51, VRK2, VWF, XPOT, YARS1

Column: Data_Sheet_1.docx-2-Gene
Caption: these components over time as performed in our previous study (Rockne et al., 2020; **Supplementary Figure 1**)  Click here for additional data file
Genes (46): ACVRL1, ARHGEF15, ARPC1A, ARPC1B, CHST3, CNR1, CRIP1, CXCR4, DDIT4, DHH, DNASE1L1, DRAXIN, EDN1, FGF2, FGFR3, GIT1, GJC2, GNAZ, GNGT2, HYAL2, ITGB4, KLF2, KLF4, LIMS2, NEXN, NHERF2, NHSL3, NOL12, NPR1, PIM3, PLEKHG5, PPP1R3C, RIPOR1, RNPEPL1, SIGIRR, SLCO2A1, STARD8, STMN3, SYNPO, TEDC1, TINAGL1, TNFRSF25, TNFSF15, TRIOBP, TRNP1, TUSC2
